Paper: PMC7243194
Gene lists read by software from the paper's tables and supplementary files (Rummagene). Names were converted to human gene symbols, whatever the organism studied; row order is not kept.

Column: mmc2.xls-Table_S1-Supplementary_Table_1_qPCR_primer_sequences
Genes (9): CYBB, DUOX1, DUOX2, EFHD2, GAPDH, NOX1, NOX3, NOX4, NOX5

Column: mmc2.xls-Table_S2-Supplementary_Table_2_Primary_antibody_list
Genes (12): ABCC1, ABCC5, ABCF2, CYBB, DUOX1, DUOX2, EFHD2, MAP1LC3B, NOX1, NOX3, NOX4, NOX5

Column: mmc2.xls-Table_S4-Unnamed_2
Genes (1685): AARS1, AARS2, ABCB7, ABCB9, ABCC1, ABCC4, ABCC5, ABCE1, ABCF1, ABCF2, ABHD10, ABHD11, ABHD16A, ACAA1, ACAA2, ACAD11, ACAD9, ACADSB, ACADVL, ACAT2, ACBD3, ACBD5, ACLY, ACO2, ACOT13, ACOT2, ACOT7, ACOT8, ACOT9, ACOX1, ACSF2, ACSF3, ACSL1, ACSL4, ACTB, ACTL6A, ACTN1, ACTN4, ACTR1A, ACTR2, ACTR3, ADD1, ADH5, ADRM1, ADSL, ADSS2, AFG3L2, AGFG1, AGK, AGPAT5, AGTRAP, AHCY, AHNAK, AHNAK2, AHSA1, AIFM1, AIMP1, AIMP2, AK1, AK2, AK3, AKAP1, AKAP12, AKR1B1, ALDH18A1, ALDH1B1, ALDH3A2, ALDH5A1, ALDH6A1, ALDH7A1, ALDH9A1, ALG2, ALG3, ALG5, ALYREF, ANP32A, ANP32B, ANPEP, ANXA1, ANXA11, ANXA2, ANXA3, ANXA4, ANXA5, ANXA6, ANXA7, AP1B1, AP1G1, AP1M1, AP2A2, AP2B1, AP2M1, API5, APMAP, APOL2, APOO, APOOL, APP, APRT, ARCN1, ARF1, ARF4, ARFGAP1, ARFRP1, ARHGDIA, ARHGEF2, ARID2, ARL1, ARL3, ARL6IP1, ARL6IP5, ARL8B, ARMC10, ARMCX3, ARPC1B, ARPC3, ARPC4, ARPC5L, ARSA, ASNS, ASPH, ATAD1, ATAD3A, ATIC, ATL2, ATL3, ATP13A1, ATP1A1, ATP1B1, ATP1B3, ATP2A2, ATP2B1, ATP2B4, ATP2C1, ATP5F1B, ATP5F1C, ATP5F1D, ATP5F1E, ATP5ME, ATP5MF, ATP5MG, ATP5MK, ATP5PB, ATP5PD, ATP5PO, ATP6AP2, ATP6V0A1, ATP6V0A2, ATP6V1A, ATP6V1B2, ATP6V1E1, ATPAF2, ATXN10, AUP1, AXL, B2M, BAG2, BAG6, BCAM, BCAP31, BCAT2, BCKDHA, BCL2L13, BCLAF1, BLVRA, BLVRB, BOD1L1, BPHL, BPNT2, BRIX1, BSG, BTN2A1, BUB3, BZW1, C1QBP, CA2, CACYBP, CAD, CALD1, CALR, CALU, CAMK2D, CAND1, CANX, CAP1, CAPN1, CAPN2, CAPNS1, CAPRIN1, CAPZA1, CAPZB, CARS2, CAST, CAT, CAVIN1, CBR1, CCAR2, CCDC47, CCDC51, CCN1, CCNK, CCT2, CCT3, CCT4, CCT5, CCT6A, CCT7, CCT8, CD151, CD44, CD47, CD59, CD63, CD81, CD9, CDC37, CDC42, CDC5L, CDC73, CDIPT, CDK1, CDK5RAP3, CDK9, CDS2, CELF1, CERS2, CFAP20, CFL1, CHCHD3, CHCHD6, CHD4, CHLSN, CHMP1A, CHMP1B, CHMP6, CHORDC1, CHTOP, CISD1, CKAP4, CKAP5, CKB, CLCC1, CLIC1, CLIC4, CLINT1, CLPB, CLPP, CLPTM1, CLPTM1L, CLPX, CMAS, CMC1, CNBP, CNN2, CNN3, CNP, CNPY2, CNPY3, COA3, COLGALT1, COMT, COPA, COPB1, COPB2, COPE, COPG1, COPS4, COPS5, COPZ1, COQ5, COQ9, CORO1C, COX15, COX20, COX5A, COX5B, COX6C, COXFA4, COXFA4L3, CPD, CPM, CPNE3, CPNE8, CPO, CPSF1, CPSF2, CPSF6, CPSF7, CPT1A, CPT2, CPVL, CRYZ, CS, CSDE1, CSE1L, CSRP1, CSRP2, CST7, CSTF2, CSTF3, CTAG1A, CTBP2, CTNNA1, CTNNB1, CTPS1, CTSA, CTSD, CTSG, CTTN, CYB5A, CYB5B, CYB5R1, CYB5R3, CYC1, CYCS, CYP20A1, CYP51A1, CYRIB, DAD1, DAP3, DARS1, DARS2, DAZAP1, DBT, DCAKD, DCTN1, DCTN2, DDAH1, DDAH2, DDOST, DDRGK1, DDT, DDX1, DDX17, DDX19B, DDX21, DDX23, DDX39A, DDX3X, DDX42, DDX47, DDX5, DDX6, DECR1, DECR2, DEFA1, DEK, DERL1, DGLUCY, DHCR24, DHODH, DHRS1, DHRS7, DHRS7B, DHX15, DHX30, DHX9, DIABLO, DLAT, DLC1, DLD, DLG1, DLST, DMAC1, DNAJA1, DNAJA2, DNAJA3, DNAJB1, DNAJB11, DNAJB12, DNAJB14, DNAJC1, DNAJC10, DNAJC11, DNAJC19, DNAJC3, DNAJC5, DNAJC7, DNAJC8, DNM1L, DNM2, DPAGT1, DPM1, DPM3, DPYSL2, DRG1, DSTN, DTD1, DTYMK, DUT, DYNC1H1, DYNC1I2, DYNC1LI1, DYNC1LI2, EBNA1BP2, EBP, ECE1, ECH1, ECHDC1, ECHS1, ECI1, ECPAS, ECSIT, EEA1, EEF1A1, EEF1B2, EEF1D, EEF1E1, EEF1G, EEF2, EFHD2, EFTUD2, EGFR, EHD1, EIF2A, EIF2S3, EIF3A, EIF3B, EIF3CL, EIF3D, EIF3E, EIF3F, EIF3G, EIF3H, EIF3I, EIF3J, EIF3L, EIF3M, EIF4A1, EIF4A2, EIF4A3, EIF4B, EIF4E, EIF4G1, EIF4H, EIF5, EIF5A, EIF5B, EIF6, ELANE, ELAVL1, ELMOD2, ELOB, ELOVL1, ELOVL2, EMC1, EMC2, EMC3, EMC4, EMC6, EMC8, EMD, EMG1, ENO1, EPB41L2, EPHA2, EPHX1, EPRS1, ERAP1, ERG28, ERGIC1, ERGIC2, ERGIC3, ERH, ERLEC1, ERLIN1, ERLIN2, ERMP1, ERO1A, ERP29, ERP44, ESD, ESYT1, ESYT2, ETFA, ETFB, ETFDH, ETHE1, EWSR1, EXOSC10, EXOSC3, EXOSC4, EXOSC6, EXOSC8, EZR, FABP5, FAF2, FAHD1, FAHD2A, FAM120A, FAM162A, FAM241A, FAM3C, FAM50A, FAN1, FAR1, FARSA, FARSB, FASN, FASTKD4, FBL, FDFT1, FDPS, FDXR, FECH, FEN1, FH, FHL1, FKBP10, FKBP2, FKBP4, FKBP8, FLNA, FLNB, FLNC, FLOT1, FNDC3B, FOXRED1, FTSJ3, FUBP1, FUBP3, FUS, FUT8, FXR1, G3BP1, G6PD, GALNT2, GANAB, GAPDH, GART, GATAD2B, GATB, GBA1, GCC2, GCDH, GCN1, GDAP1, GDI1, GDI2, GDPD1, GFM1, GGH, GHITM, GLB1, GLDC, GLO1, GLOD4, GLRX3, GLRX5, GLS, GLT8D1, GLUD1, GMPPA, GMPS, GNA13, GNAI2, GNAI3, GNAS, GNB1, GNB2, GNG12, GNPDA1, GNS, GOLGA2, GOLGA4, GOLGA5, GOLGB1, GOLIM4, GOLT1B, GORASP2, GOSR2, GOT1, GOT2, GPD2, GPI, GPRC5A, GPS1, GPX8, GRAMD1B, GRB2, GRHPR, GRSF1, GSS, GSTK1, GSTO1, GSTP1, GTF2F1, GTF2F2, GTF2I, GTPBP4, GUF1, H1-10, H1-2, H1-4, H1-5, H2AC1, H2AZ1, H2BC15, H3-3A, H4C1, HACD3, HACL1, HACL2, HADH, HADHB, HARS1, HARS2, HAT1, HCCS, HCFC1, HDAC1, HDAC2, HDGF, HDHD5, HDLBP, HEXA, HGS, HIBADH, HIBCH, HINT1, HINT2, HK1, HLA-A, HLA-B, HM13, HMGB1, HMGB2, HMGCL, HMOX2, HMX3, HNRNPA0, HNRNPA1, HNRNPA2B1, HNRNPA3, HNRNPAB, HNRNPC, HNRNPD, HNRNPDL, HNRNPF, HNRNPH1, HNRNPH2, HNRNPH3, HNRNPK, HNRNPL, HNRNPM, HNRNPR, HNRNPU, HNRNPUL1, HNRNPUL2, HPCAL1, HPRT1, HSD17B10, HSD17B11, HSD17B12, HSDL2, HSP90AA1, HSP90AB1, HSP90B1, HSPA13, HSPA4L, HSPA5, HSPA8, HSPA9, HSPB1, HSPD1, HSPE1, HSPH1, HTATIP2, HTRA2, HUWE1, HYDIN, IARS1, IARS2, IDH1, IDH3A, IDH3B, IDH3G, IGBP1, IGF2BP1, IGF2BP2, IGF2BP3, IGF2R, IKBIP, ILF2, ILF3, IMMT, IMPA1, IMPDH2, INA, INPP5E, IPO5, IPO7, IQGAP1, IST1, ITGA2, ITGA3, ITGA5, ITGA6, ITGAV, ITGB1, ITPR3, ITPRIP, IVD, JAM3, KARS1, KDELR2, KDSR, KHDRBS1, KHSRP, KIAA2013, KIF4A, KIF5B, KPNA2, KPNA3, KPNA6, KPNB1, KPRP, KRR1, KRT18, KRT9, KTN1, LACTB, LACTB2, LAMB1, LAMB2, LAMB3, LAMC2, LAMP1, LAMTOR1, LAP3, LARP1, LARP7, LARS1, LASP1, LBR, LDAH, LDHA, LDHB, LEMD2, LEMD3, LETM1, LGALS1, LIAS, LIMA1, LIN28B, LMAN1, LMAN2, LMAN2L, LMNA, LMNB1, LMNB2, LNPEP, LNPK, LONP1, LPCAT3, LRCH4, LRPAP1, LRPPRC, LRRC59, LRWD1, LSG1, LUC7L2, LYAR, LYZ, M6PR, MACF1, MAGEA4, MAGED2, MAIP1, MAN1B1, MAN2A1, MANF, MAP1B, MAP2K1, MAP2K2, MAP4, MAPK1, MAPRE1, MAT2A, MAT2B, MATR3, MBLAC2, MCAT, MCCC2, MCM2, MCM3, MCM4, MCM5, MCM6, MCM7, MCU, MCUR1, MDH1, MDH2, MDN1, ME2, MEPCE, MESD, METAP2, MFF, MFN2, MGAT2, MGME1, MGST1, MGST3, MIA3, MICOS10, MIF, MIMS1, MLEC, MLYCD, MMUT, MOB1B, MOGS, MOSPD2, MPDU1, MR1, MRE11, MRPL1, MRPL10, MRPL11, MRPL13, MRPL17, MRPL18, MRPL19, MRPL2, MRPL22, MRPL23, MRPL28, MRPL37, MRPL38, MRPL39, MRPL4, MRPL41, MRPL43, MRPL44, MRPL45, MRPL46, MRPL47, MRPL48, MRPL49, MRPL53, MRPL9, MRPS15, MRPS16, MRPS17, MRPS2, MRPS22, MRPS23, MRPS24, MRPS25, MRPS26, MRPS27, MRPS28, MRPS31, MRPS34, MRPS35, MRPS5, MRPS6, MRPS7, MRPS9, MRRF, MRTO4, MSN, MT-CO2, MT-CO3, MT-ND5, MTA2, MTCH1, MTCH2, MTDH, MTHFD1, MTHFD1L, MTHFD2, MTIF2, MTREX, MTX1, MTX2, MYDGF, MYH10, MYH9, MYL12B, MYL6, MYO1C, MYOF, NAA50, NACA, NADK2, NANS, NAP1L1, NAPA, NARS1, NASP, NCBP1, NCEH1, NCKAP1, NCLN, NCSTN, NDUFA10, NDUFA13, NDUFA5, NDUFA6, NDUFA7, NDUFA8, NDUFA9, NDUFAF1, NDUFAF2, NDUFAF3, NDUFAF4, NDUFAF7, NDUFB10, NDUFB11, NDUFB3, NDUFB4, NDUFB6, NDUFB7, NDUFB8, NDUFB9, NDUFC2, NDUFS1, NDUFS2, NDUFS3, NDUFS4, NDUFS5, NDUFS7, NDUFS8, NDUFV1, NDUFV2, NDUFV3, NECTIN2, NFS1, NHERF1, NIFK, NIPA1, NIPSNAP1, NIPSNAP2, NIPSNAP3A, NLN, NME1, NME3, NMNAT1, NMT1, NNT, NOMO1, NOMO2, NONO, NOP2, NOP56, NOP58, NPC1, NPC2, NPEPPS, NPLOC4, NPM1, NPM3, NQO1, NSDHL, NSF, NSFL1C, NT5C3A, NTMT1, NUCLEOLIN, NUDC, NUDCD1, NUDT19, NUDT21, NUDT5, NUMA1, NUP107, NUP153, NUP210, NUP35, NUP54, NUP58, NUP88, OAT, OCIAD1, OGA, OGDH, OLA1, OPA1, OPA3, ORMDL2, OSBPL8, OTUB1, OXA1L, OXCT1, P3H1, P4HA1, P4HB, PA2G4, PABPC1, PABPC4, PABPN1, PAFAH1B1, PAFAH1B3, PAICS, PAK2, PAM16, PAN2, PAPSS1, PAPSS2, PARK7, PARP1, PC, PCBP1, PCBP2, PCK2, PCMT1, PCNA, PCYOX1, PCYOX1L, PDCD10, PDCD6, PDCD6IP, PDE12, PDHA1, PDHB, PDHX, PDIA4, PDIA6, PDLIM1, PDP1, PDPR, PDS5A, PEBP1, PEF1, PEPD, PEX11B, PEX14, PEX16, PFAS, PFKP, PFN1, PGAM1, PGAM5, PGD, PGK1, PGLS, PGM2, PGRMC1, PGRMC2, PHB1, PI4K2A, PIGS, PITPNB, PITRM1, PKM, PLAU, PLBD1, PLD3, PLEC, PLIN2, PLIN3, PLOD1, PLOD3, PLP2, PLS3, PLXNB2, PMPCB, PNKD, PNP, PNPT1, PODXL, POFUT1, POGLUT1, POLDIP2, POLDIP3, POLR1E, POLR1G, POLR2A, POLR2B, POM121, PON2, POP1, POR, PPA1, PPA2, PPIA, PPIB, PPIF, PPOX, PPP1CA, PPP1R18, PPP1R7, PPP2CA, PPP2R1A, PPT1, PRAF2, PRDX1, PRDX3, PRDX4, PRDX5, PRDX6, PREB, PRKACA, PRKCA, PRKCSH, PRKDC, PRMT5, PRNP, PRPF19, PRPF40A, PRPF6, PRPF8, PRPS1, PRPSAP2, PRRC2A, PRRC2C, PSEN1, PSMA2, PSMA3, PSMA4, PSMA5, PSMA7, PSMB2, PSMB4, PSMB5, PSMB6, PSMB7, PSMC1, PSMC2, PSMC3, PSMC4, PSMC5, PSMC6, PSMD1, PSMD11, PSMD12, PSMD13, PSMD14, PSMD2, PSMD3, PSMD4, PSMD5, PSMD6, PSMD8, PSME1, PSME2, PSMG1, PSPC1, PTBP1, PTCD3, PTGES2, PTGES3, PTGR1, PTPA, PTPN1, PTRH2, PUF60, PURB, PVR, PYCR1, PYCR2, QKI, QPCTL, QRSL1, QSOX2, RAB10, RAB11B, RAB12, RAB14, RAB18, RAB1B, RAB21, RAB23, RAB2A, RAB32, RAB35, RAB3B, RAB5A, RAB5B, RAB5C, RAB6A, RABAC1, RABL3, RAC1, RACK1, RAD50, RAE1, RALA, RALB, RALY, RAN, RANBP1, RANBP2, RANGAP1, RAP1B, RAP2B, RARS1, RARS2, RAVER1, RBBP4, RBBP7, RBM12, RBM14, RBM25, RBM39, RBM4, RBM42, RBM7, RBM8A, RBMX, RCC1, RCC1L, RCC2, RCN1, RDH11, RDH13, RDX, RECQL, REEP5, RER1, RETSAT, RFC2, RFC3, RFC4, RFT1, RHEB, RHOA, RHOG, RHOT2, RIDA, RIOX1, RMDN1, RMDN3, RMND1, RNF34, RNMT, RP2, RPA2, RPF2, RPL10, RPL10A, RPL11, RPL12, RPL13, RPL13A, RPL14, RPL15, RPL17, RPL18, RPL18A, RPL19, RPL21, RPL22, RPL23, RPL23A, RPL24, RPL26, RPL27, RPL27A, RPL28, RPL29, RPL3, RPL30, RPL31, RPL32, RPL34, RPL35, RPL36, RPL37A, RPL38, RPL5, RPL6, RPL7, RPL7A, RPL8, RPL9, RPLP0, RPLP2, RPN1, RPN2, RPS10, RPS11, RPS12, RPS13, RPS14, RPS15, RPS15A, RPS16, RPS17, RPS18, RPS19, RPS2, RPS20, RPS21, RPS23, RPS24, RPS25, RPS26, RPS27, RPS27A, RPS28, RPS3, RPS3A, RPS4X, RPS5, RPS6, RPS7, RPS8, RPS9, RPSA, RRAS, RRBP1, RRM2, RRP12, RRS1, RSU1, RTCB, RTN3, RTN4, RUVBL1, RUVBL2, S100A10, S100A11, SACM1L, SAE1, SAFB, SAMM50, SAR1B, SARS2, SART1, SART3, SBDS, SCAMP1, SCAMP2, SCAMP3, SCARB2, SCCPDH, SCFD1, SCO1, SCO2, SCP2, SCRIB, SDCBP, SDHA, SDHC, SEC11A, SEC22B, SEC23A, SEC24C, SEC31A, SEC61A1, SEC61B, SEC62, SEC63, SEL1L, SELENOS, SEPTIN10, SEPTIN11, SEPTIN7, SEPTIN9, SERBP1, SERPINB6, SERPINE1, SERPINH1, SEZ6L2, SF1, SF3A1, SF3A2, SF3A3, SF3B1, SF3B2, SF3B3, SF3B4, SF3B6, SFPQ, SFT2D3, SFXN1, SFXN3, SGPL1, SGTA, SH3KBP1, SHMT2, SIN3A, SIRT5, SKP1, SLC12A2, SLC1A4, SLC1A5, SLC20A1, SLC25A1, SLC25A10, SLC25A11, SLC25A13, SLC25A3, SLC25A5, SLC25A6, SLC27A4, SLC29A1, SLC2A1, SLC2A3, SLC30A1, SLC30A7, SLC33A1, SLC35B2, SLC38A1, SLC38A2, SLC39A14, SLC39A7, SLC3A2, SLC4A7, SLC5A6, SLC67A1, SLC75A1, SLC9A7, SLIRP, SLTM, SMARCC2, SMARCD2, SMC1A, SMC2, SMCHD1, SMPD4, SMS, SMU1, SND1, SNRNP200, SNRNP40, SNRNP70, SNRPA, SNRPA1, SNRPB, SNRPB2, SNRPC, SNRPD1, SNRPD3, SNRPF, SNTB2, SNU13, SNW1, SNX2, SNX3, SNX6, SOAT1, SOD1, SOD2, SORD, SPCS1, SPCS2, SPCS3, SPR, SPRYD4, SPRYD7, SPTAN1, SPTBN1, SPTLC1, SPTLC2, SQOR, SRM, SRP14, SRP54, SRP68, SRP72, SRP9, SRPRA, SRPRB, SRRM1, SRRM2, SRRT, SRSF2, SRSF3, SRSF4, SRSF6, SRSF7, SRSF9, SSB, SSBP1, SSR1, SSR3, SSR4, ST13, STAT1, STAU1, STIM1, STIP1, STMN1, STOM, STOML2, STRAP, STT3A, STX12, STX16, STX4, STX5, STX7, SUB1, SUCLA2, SUCLG1, SUCLG2, SUGT1, SUMF2, SUMO3, SUPT5H, SUPV3L1, SURF1, SURF4, SYNGR2, SYNJ2BP, SYPL1, TACO1, TAGLN2, TALDO1, TAMM41, TAP2, TAPBP, TARDBP, TARS1, TARS2, TATDN1, TBCA, TBCB, TBL2, TCEA1, TCERG1, TCOF1, TCP1, TDRKH, TECR, TEX264, TFAM, TFG, TFRC, TGFB1, TGM2, TGOLN2, THEM6, THRAP3, TIAL1, TICAM2, TIMM17B, TIMM29, TIMM50, TIMMDC1, TIMP1, TKT, TLN1, TM9SF1, TM9SF2, TM9SF3, TM9SF4, TMCO1, TMED10, TMED2, TMED4, TMED5, TMEM109, TMEM11, TMEM165, TMEM205, TMEM245, TMEM43, TMEM65, TMEM70, TMEM87A, TMEM87B, TMPO, TMX1, TMX2, TMX3, TNPO1, TOMM20, TOMM22, TOMM34, TOMM40, TOMM70, TOP1, TOR1A, TOR1AIP1, TOR1AIP2, TOR1B, TOR4A, TP53BP1, TPBG, TPD52L2, TPI1, TPM3, TPP1, TPR, TPT1, TRA2A, TRA2B, TRAP1, TRIP11, TRMT10C, TRPV2, TSFM, TSN, TSPO, TSPYL5, TUBA3C, TUBB, TUBB4B, TUBB6, TUFM, TWF1, TWF2, TXN, TXNDC12, TXNDC5, TXNL1, TXNRD2, U2AF1, U2AF2, U2SURP, UAP1, UBA1, UBA2, UBE2J1, UBE2K, UBE2M, UBE2NL, UBE2V2, UBE4A, UBQLN2, UBXN4, UCHL1, UFD1, UFL1, UGDH, UGP2, UPF1, UQCR10, UQCRB, UQCRC1, UQCRC2, UQCRFS1, UQCRQ, USO1, USP10, USP39, USP5, USP7, UTRN, VAMP7, VAPA, VAPB, VARS2, VASP, VAT1, VBP1, VCL, VCP, VDAC2, VDAC3, VIM, VKORC1L1, VMA21, VMP1, VPS26A, VPS35, VPS45, VTA1, WARS1, WDFY1, WDR1, WDR18, WDR77, WFS1, XIRP2, XPO1, XRCC5, XRCC6, YARS1, YARS2, YBX1, YBX3, YLPM1, YTHDF3, YWHAB, YWHAE, YWHAG, YWHAH, YWHAQ, YWHAZ, ZC3H15, ZC3H18, ZFPL1, ZFR, ZMPSTE24, ZNF207, ZNF326, ZNF638, ZYX
